Paper: PMC7465909
Gene lists read by software from the paper's tables and supplementary files (Rummagene). Names were converted to human gene symbols, whatever the organism studied; row order is not kept.

Column: jcm-09-02632.nxml--Unnamed_0
Caption: RORA, ARNTL, CLOCK, CRY1 and CRY2 were significantly and negatively correlated with HbA1c concentration (**Table 2**)  Linear correlations between the expression of the 8 clock genes assessed in our study and glycated hemoglobin and HIF-1α gene expressionHIF-1αHIF-2αPER1PER2PER3RORAARNTLCLOCKCRY1CRY2
Genes (8): PER2, RORA, BMAL1, CLOCK, CRY1, CRY2, PER1, PER3
